Source: Rummagene, which extracts columns of genes from supplementary tables. Genes are given as human symbols even where the study used another organism, and not in the table's order.

Genes (5): CD163 CD4 CD68 CD8A GBP5
Column: CAM4-13-e7431.nxml-TABLE_1-Antibody

Paper: PMC11231040
